Paper: PMC12047704
Source: Rummagene, which extracts columns of genes from supplementary tables. Genes are given as human symbols even where the study used another organism, and not in the table's order.

Column: table_s4_bbaf160.xlsx-Neutrophil_Markers2_jiTfNt-Gene
Genes (1527): ABCA1 ABHD2 ABHD5 ABRACL ABTB1 ACADVL ACAP2 ACOT13 ACSL1 ACSL3 ACSL4 ACTB ACTG1 ACTN4 ACTR2 ACTR3 ADGRE5 ADGRG3 ADI1 ADM AFF4 AGFG1 AGTPBP1 AHNAK AIF1 AKAP13 AKIRIN2 AKR1A1 ALB ALDH2 ALKBH7 ALOX5 ALOX5AP ALPL AMBP AMD1 ANAPC11 ANAPC13 ANAPC16 ANKRD12 ANP32A ANP32B ANXA1 ANXA11 ANXA2 ANXA4 ANXA5 AOAH AP1S2 AP2M1 AP2S1 AP3S1 APBB1IP APEX1 APLP2 APOA1 APOA2 APOBEC3A APOC1 APOC3 APOE APRT AQP9 AREG ARF4 ARG1 ARGLU1 ARHGAP18 ARHGAP26 ARHGAP45 ARHGAP9 ARHGDIB ARID4B ARIH1 ARL4C ARL5B ARL6IP1 ARL6IP4 ARL6IP5 ARLN ARPC1B ARPC2 ARPC3 ARPC5 ARRB2 ARRDC3 ASAH1 ATF3 ATF5 ATG2A ATG3 ATOX1 ATP13A3 ATP1A1 ATP1B3 ATP2B1 ATP5F1A ATP5F1B ATP5F1C ATP5F1D ATP5F1E ATP5IF1 ATP5MC1 ATP5MC2 ATP5MC3 ATP5ME ATP5MF ATP5MG ATP5MJ ATP5MK ATP5PD ATP5PF ATP5PO ATP6AP1 ATP6AP2 ATP6V0B ATP6V0C ATP6V0E1 ATP6V1A ATP6V1B2 ATP6V1F ATP6V1G1 ATRAID ATRX AURKAIP1 B2M BACH1 BAG1 BANF1 BASP1 BAX BAZ1A BAZ2B BBLN BCAP31 BCAS2 BCL2A1 BCL3 BCL6 BLOC1S1 BLOC1S2 BLVRB BNIP3L BOD1L1 BOLA3 BRD2 BRD4 BRI3 BRK1 BSG BST2 BTF3 BTF3L4 BTG1 BTG2 BUD31 BZW1 C11orf58 C19orf53 C1QA C1QB C1QBP C1QC C1orf162 C3 C3AR1 C5AR1 C6orf62 C9orf72 CACYBP CALM1 CALM2 CALM3 CALR CAMTA1 CANX CAP1 CAPG CAPNS1 CAPZA1 CAPZA2 CAPZB CARD16 CASP1 CASP4 CAST CBX3 CCDC88A CCL3 CCL3L1 CCL4 CCNH CCNI CCNL1 CCPG1 CD14 CD163 CD164 CD300A CD302 CD37 CD44 CD46 CD52 CD53 CD55 CD63 CD68 CD69 CD74 CD81 CD83 CD86 CD9 CD93 CDA CDC37 CDC42 CDC42EP3 CDC42SE1 CDKN1A CDV3 CEBPB CEBPD CELF2 CENPX CEP170 CEP350 CFD CFL1 CFLAR CHCHD1 CHCHD10 CHCHD2 CHD1 CHD2 CHMP1B CHMP2A CHMP4A CHMP5 CHST15 CHURC1 CIAO2A CIAO2B CIB1 CIRBP CISD3 CKAP4 CKLF CLEC12A CLEC2B CLEC4E CLEC7A CLIC1 CLK1 CLTA CLTC CMPK1 CMTM2 CMTM6 CNBP CNN2 COA6 COMMD1 COMMD4 COMMD6 COMMD8 COMMD9 COMT COPE COPRS COPS9 COPZ1 CORO1A COTL1 COX14 COX17 COX20 COX4I1 COX5A COX5B COX6A1 COX6B1 COX6C COX7A2 COX7A2L COX7B COX7C COX8A COXFA4 COXFA4L3 CPD CPEB2 CPEB4 CPM CPPED1 CPVL CR1 CREB5 CREBRF CREG1 CREM CSDE1 CSF1R CSF3R CSGALNACT2 CSNK1D CSNK2B CSRNP1 CST3 CSTA CSTB CTNNB1 CTSA CTSB CTSC CTSD CTSH CTSL CTSS CTSZ CUTA CXCL1 CXCL10 CXCL16 CXCL2 CXCL3 CXCL8 CXCL9 CXCR1 CXCR2 CXCR4 CYB5A CYB5D1 CYBA CYBB CYCS CYP4F3 CYRIB CYSTM1 CYTIP DAB2 DAZAP2 DBI DBNL DCTN3 DCXR DDIT3 DDIT4 DDT DDX17 DDX21 DDX24 DDX3X DDX3Y DDX5 DDX60L DEK DENND3 DGUOK DHRS7 DMXL2 DNAJA1 DNAJB1 DNAJB6 DNAJC15 DNPH1 DOCK5 DOCK8 DOK2 DPP7 DPYD DRAP1 DSE DSTN DUSP1 DUSP2 DUSP23 DYNC1H1 DYNLL1 DYNLRB1 DYNLT1 ECH1 ECHS1 EDF1 EEF1A1 EEF1B2 EEF1D EEF2 EFHD2 EGR1 EGR3 EHBP1L1 EHD1 EID1 EIF1 EIF1AX EIF1B EIF2S2 EIF3A EIF3E EIF3F EIF3G EIF3H EIF3K EIF4A1 EIF4A2 EIF4A3 EIF4B EIF4E2 EIF4EBP1 EIF4G2 EIF5 EIF5A EIF6 ELF1 ELF2 ELL2 ELOB ELOC EMB EMILIN2 EMP3 ENO1 ENSA ENY2 EPB41 EPB41L3 EPSTI1 EREG ERGIC1 ERH ERO1A ERP29 ESD ETF1 ETFB ETS2 EVI2A EVI2B EWSR1 EZR FAAP20 FABP1 FABP5 FAM107B FAM162A FAM177A1 FAM50A FAM53C FAU FBXL5 FCER1G FCGR2A FCGR3A FCGR3B FCGRT FCN1 FDX1 FGD4 FGL2 FGR FIBP FIS1 FKBP1A FKBP5 FLNA FLOT1 FMNL1 FNDC3B FNIP1 FOS FOSB FOSL2 FOXO3 FPR1 FPR2 FTH1 FTL FUOM FUS FXYD5 FYB1 G0S2 GABARAP GABARAPL1 GABARAPL2 GADD45B GADD45GIP1 GAPDH GBP1 GCA GDI2 GHITM GK GLIPR1 GLIPR2 GLO1 GLRX GLUL GMFG GNA13 GNAI2 GNAI3 GNAS GNB2 GNG5 GNS GOLGA4 GOLGB1 GPBP1 GPCPD1 GPNMB GPR183 GPR65 GPSM3 GPX4 GRB2 GRINA GRN GSN GSTK1 GSTO1 GSTP1 GTF2A2 GTF2H5 GTF2I GTF3A GTF3C6 GUK1 GYPC H1-10 H2AC6 H2AJ H2AZ1 H2AZ2 H3-3A H3-3B HAPSTR1 HAX1 HBEGF HCAR2 HCAR3 HCLS1 HCST HEBP1 HEBP2 HECA HERPUD1 HEXB HIF1A HIGD1A HIGD2A HINT1 HLA-A HLA-B HLA-C HLA-DMA HLA-DMB HLA-DPA1 HLA-DPB1 HLA-DQA1 HLA-DQA2 HLA-DQB1 HLA-DRA HLA-DRB1 HLA-DRB5 HLA-E HMGB2 HMGN1 HMGN2 HMGN3 HMOX1 HNMT HNRNPA1 HNRNPA2B1 HNRNPA3 HNRNPAB HNRNPC HNRNPD HNRNPDL HNRNPF HNRNPH1 HNRNPM HNRNPU HPRT1 HSBP1 HSD17B11 HSP90AA1 HSP90AB1 HSP90B1 HSPA1A HSPA1B HSPA5 HSPB1 HSPD1 HSPE1 HSPH1 IAH1 ICAM1 ICAM3 ID2 IDS IER2 IER3 IER5 IFI16 IFI27 IFI27L2 IFI30 IFI6 IFIT2 IFITM1 IFITM2 IFITM3 IFNGR1 IFRD1 IFT25 IGF1R IGF2R IGSF6 IL13RA1 IL18 IL18R1 IL1B IL1R2 IL1RAP IL2RG INTS6 IPMK IQGAP1 IRAK3 IRF1 IRF2BP2 IRS2 ISG15 ISG20 ITGAM ITGAX ITGB1 ITGB2 ITM2B IVNS1ABP JAK1 JAML JARID2 JDP2 JMJD1C JOSD1 JOSD2 JPT1 JUN JUNB JUND KATNBL1 KCNJ15 KCTD12 KDELR2 KDM6B KGD4 KIAA0232 KLF10 KLF2 KLF4 KLF6 KMT2C KMT2E KPNB1 KTN1 KYNU LAIR1 LAMP1 LAMP2 LAMTOR1 LAMTOR2 LAMTOR4 LAMTOR5 LAP3 LAPTM4A LAPTM5 LASP1 LBR LCP1 LCP2 LDHA LDHB LGALS1 LGALS2 LGALS3 LGALS4 LGALS9 LILRB3 LIMD2 LIMS1 LITAF LMNB1 LPCAT1 LRG1 LRP1 LRP10 LRPAP1 LRRFIP1 LRRK2 LSM3 LSM4 LSM5 LSM7 LSP1 LST1 LTB LY96 LYN LYPLA1 LYST LYZ MACF1 MACROH2A1 MAFB MAFF MAGOH MANBA MAP1LC3B MAP2K3 MAP3K2 MAP3K8 MAP4K4 MAPKAPK2 MAPRE1 MARCKS MAT2A MBD2 MBNL1 MBOAT7 MBP MCL1 MCTS1 MCUB MCUR1 MDH1 MDH2 MEF2A MEF2C MEGF9 METRNL METTL26 MFSD1 MGAM MGAT1 MGST3 MICOS10 MICOS13 MIDN MIF MIS18BP1 MKNK2 MME MMP25 MMP9 MNDA MOB1A MPC1 MPC2 MPP1 MRPL12 MRPL13 MRPL17 MRPL20 MRPL33 MRPL34 MRPL40 MRPL41 MRPL51 MRPL52 MRPL57 MRPS15 MRPS16 MRPS18C MRPS21 MRPS7 MS4A4A MS4A6A MS4A7 MSL1 MSN MSR1 MSRB1 MSRB2 MT-ATP6 MT-ATP8 MT-CO1 MT-CO2 MT-CO3 MT-CYB MT-ND1 MT-ND2 MT-ND3 MT-ND4 MT-ND4L MT-ND5 MT1E MT1G MT1X MT2A MTCH1 MTCH2 MTDH MTIF3 MTLN MX2 MXD1 MYADM MYH9 MYL12A MYL12B MYL6 MYLIP MYO1F MYO9B MZT2A MZT2B N4BP2L2 NAA20 NAA38 NABP1 NACA NADK NAMPT NAP1L1 NAPA NCF1 NCF2 NCF4 NCOA4 NDEL1 NDUFA1 NDUFA11 NDUFA12 NDUFA13 NDUFA2 NDUFA3 NDUFA6 NDUFAB1 NDUFAF3 NDUFB1 NDUFB10 NDUFB11 NDUFB2 NDUFB3 NDUFB4 NDUFB5 NDUFB7 NDUFB8 NDUFB9 NDUFC1 NDUFC2 NDUFS2 NDUFS3 NDUFS5 NDUFS6 NDUFS7 NDUFS8 NDUFV2 NDUFV3 NEDD8 NEDD9 NENF NFE2L2 NFIL3 NFKBIA NFKBIZ NIBAN1 NICOL1 NINJ1 NIPBL NKTR NME1 NOL7 NOP10 NOP53 NPC2 NPL NPM1 NR4A1 NR4A2 NR4A3 NRBF2 NSA2 NSMAF NSUN6 NTAN1 NUCKS1 NUCLEOLIN NUDT16 NUFIP2 NUMB NUP214 NUP58 NUTF2 OAZ1 OGA OGFRL1 OLR1 OSBPL8 OSER1 OSM OST4 OSTC OSTF1 OXSR1 P4HB PA2G4 PABPC1 PABPC4 PADI4 PAK2 PARK7 PARP8 PARVB PCBD1 PCBP1 PCNP PCNX1 PDCD10 PDCD5 PDCD6IP PDE4B PDIA3 PDXK PEBP1 PELI1 PER1 PFDN2 PFDN5 PFKFB3 PFN1 PGAM1 PGD PGK1 PGLS PGLYRP1 PGP PHACTR1 PHB1 PHC2 PHF20L1 PHPT1 PICALM PIK3R1 PILRA PIN1 PJA2 PKM PLAAT4 PLAU PLAUR PLCG2 PLD3 PLEC PLEK PLEKHB2 PLEKHO1 PLIN2 PLSCR1 PLXDC2 PLXNC1 PMAIP1 PNPLA8 PNRC1 POLE4 POLR1D POLR2E POLR2F POLR2I POLR2J POLR2K POLR2L POMP PPDPF PPIA PPIB PPIF PPP1CA PPP1CB PPP1R10 PPP1R14B PPP1R15A PPP1R15B PPP1R18 PPT1 PRDX1 PRDX3 PRDX5 PRDX6 PRELID1 PREX1 PRKAG2 PRKAR1A PRKCB PRKDC PROK2 PRP4K PRPF38B PRPF40A PRR13 PRRC2C PSAP PSMA1 PSMA2 PSMA3 PSMA4 PSMA5 PSMA7 PSMB1 PSMB2 PSMB3 PSMB6 PSMB7 PSMB8 PSMB9 PSMC5 PSMD7 PSMD8 PSME1 PSME2 PSMG2 PTBP3 PTEN PTGES3 PTGS2 PTK2B PTMA PTMS PTP4A1 PTPN2 PTPRC PTPRE PTTG1IP PYCARD PYGL QKI R3HDM4 RAB10 RAB11A RAB11FIP1 RAB1A RAB21 RAB27A RAB31 RAB32 RAB5C RAB5IF RAB8A RAC1 RAC2 RACK1 RALY RAN RANBP1 RANBP2 RAP1B RASGEF1B RASSF2 RASSF3 RASSF4 RASSF5 RBIS RBM25 RBM3 RBM39 RBM47 RBP7 RBPJ RBX1 REL RESF1 RETN REX1BD RFLNB RGL4 RGS1 RGS10 RGS18 RGS2 RHEB RHOA RHOB RICTOR RILPL2 RIPOR2 RNASE1 RNASEH2C RNASEK RNASET2 RNF13 RNF149 RNF181 RNF213 RNF24 RNF7 RNH1 RNMT ROCK1 ROMO1 RPA3 RPL10 RPL10A RPL11 RPL12 RPL13 RPL13A RPL14 RPL15 RPL17 RPL18 RPL18A RPL19 RPL21 RPL22 RPL22L1 RPL23 RPL23A RPL24 RPL26 RPL27 RPL27A RPL28 RPL29 RPL3 RPL30 RPL31 RPL32 RPL34 RPL35 RPL35A RPL36 RPL36A RPL36AL RPL37 RPL37A RPL38 RPL39 RPL4 RPL41 RPL5 RPL6 RPL7 RPL7A RPL8 RPL9 RPLP0 RPLP1 RPLP2 RPS10 RPS11 RPS12 RPS13 RPS14 RPS15 RPS15A RPS16 RPS18 RPS19 RPS19BP1 RPS2 RPS20 RPS21 RPS23 RPS24 RPS25 RPS26 RPS27 RPS27A RPS27L RPS28 RPS29 RPS3 RPS3A RPS4X RPS4Y1 RPS5 RPS6 RPS6KA3 RPS7 RPS8 RPS9 RPSA RRBP1 RSL24D1 RSRC2 RSRP1 RTN3 RTRAF RUBCNL RWDD1 RYBP S100A10 S100A11 S100A12 S100A4 S100A6 S100A8 S100A9 S100P SAMHD1 SAMSN1 SAP18 SAP30 SAT1 SAT2 SATB1 SCAF11 SCOC SCP2 SDCBP SDHB SDHC SDHD SDS SEC11A SEC14L1 SEC22B SEC61B SEC61G SELENOH SELENOK SELENOP SELENOW SELL SEM1 SEMA4D SERBP1 SERF2 SERINC1 SERINC3 SERPINA1 SET SETX SF1 SF3B6 SFPQ SGK1 SH3BGRL SH3BGRL3 SH3BP5 SH3GLB1 SHKBP1 SHOC2 SHTN1 SKAP2 SKIL SKP1 SLA SLC11A1 SLC16A10 SLC16A3 SLC1A3 SLC25A3 SLC25A37 SLC25A5 SLC25A6 SLC2A3 SLC38A2 SLC3A2 SLC40A1 SLC6A6 SLC8A1 SLIRP SMAP2 SMCHD1 SMDT1 SMG1 SMIM30 SMS SNF8 SNRNP70 SNRPB SNRPB2 SNRPD1 SNRPD2 SNRPD3 SNRPE SNRPF SNRPG SNU13 SNX2 SNX24 SNX3 SNX6 SOCS3 SOD1 SOD2 SON SORL1 SPAG9 SPCS1 SPCS3 SPI1 SPINK1 SPP1 SQSTM1 SRA1 SRGAP1 SRGN SRI SRP14 SRP9 SRRM1 SRRM2 SRSF11 SRSF2 SRSF3 SRSF5 SRSF7 SRSF9 SS18L2 SSB SSBP1 SSH2 SSR2 SSR3 SSR4 ST13 STAB1 STAC3 STAG2 STAT1 STAT3 STK17B STK4 STMN1 STMP1 STX3 STX7 SUB1 SUMO1 SUMO2 SUMO3 SYAP1 SYNE1 SYNE2 SYNGR2 TAF10 TAF1D TAF7 TAGAP TAGLN2 TALDO1 TANK TAOK3 TAPBP TAX1BP1 TBCA TBCB TBXAS1 TCF25 TCIRG1 TDP2 TET2 TFPT TFRC TGFB1 TGFBI TGFBR2 TGOLN2 THBS1 THEMIS2 THOC7 TIMM13 TIMM8B TIMP1 TIMP2 TKT TLE3 TLE5 TLN1 TLR2 TLR4 TM9SF3 TMA7 TMBIM4 TMBIM6 TMCC3 TMEM141 TMEM14C TMEM154 TMEM160 TMEM167A TMEM176B TMEM230 TMEM256 TMEM258 TMEM59 TMSB10 TMSB4X TNFAIP2 TNFAIP3 TNFAIP6 TNFRSF1A TNFRSF1B TNFSF13B TNRC6B TOB1 TOMM20 TOMM22 TOMM7 TOP1 TP53INP2 TPI1 TPM1 TPM3 TPM4 TPMT TPP1 TPT1 TRA2B TRAM1 TRAPPC1 TRAPPC2L TREM1 TRIB1 TRMT112 TSC22D3 TSPO TUBA1B TUBA4A TUBB TUBB4B TUBGCP2 TUT7 TXN TXN2 TXNDC17 TXNIP TXNL4A TYMP TYROBP UBA52 UBALD2 UBB UBC UBE2A UBE2B UBE2D1 UBE2D2 UBE2D3 UBE2F UBE2I UBE2L3 UBE2L6 UBE2N UBE2R2 UBL5 UBXN1 UBXN2B UBXN4 UCP2 UFC1 UFD1 UFM1 UPP1 UQCC2 UQCC5 UQCR10 UQCR11 UQCRB UQCRH UQCRQ USP10 USP15 UTRN UXT VAMP2 VAMP3 VAMP5 VAMP8 VAPA VASP VCAN VDAC1 VDAC2 VDAC3 VEGFA VEGFB VIM VMA21 VMP1 VNN2 VPS13C VPS26A VPS28 VPS29 VPS37B VSIR VTI1B WAC WAS WASHC3 WDR26 WDR83OS WIPF1 WSB1 WTAP XBP1 XPO6 XRN2 YBX1 YBX3 YPEL3 YPEL5 YWHAE YWHAH YWHAQ YWHAZ ZEB2 ZFAND5 ZFP36 ZFP36L1 ZFP36L2 ZFYVE16 ZNF207 ZNF267 ZNF281 ZNF292 ZNF331 ZNF706 ZNHIT1 ZYX
